Paper: PMC12367746
Gene lists read by software from the paper's tables and supplementary files (Rummagene). Names were converted to human gene symbols, whatever the organism studied; row order is not kept.

Column: Table_2.xlsx-Supplementary_table_1-Supplementary_table_1_The_information_of_ferroptosis-related_differential_expressed_genes
Genes (179): ABCC1 ACADSB ACO1 ACSF2 ACSL1 ACVR1B ADAM23 AGPAT3 AHCY AKR1C1 AKR1C3 ALB ALDH3A2 ALOX12B ALOX15 ALOX15B ALOX5 AR ATF2 ATF3 ATG13 ATG3 ATP6V1G2 AURKA BID BNIP3 CA9 CAMKK2 CCDC6 CD44 CDC25A CDCA3 CDH1 CDKN1A CDO1 CHMP1A CHMP6 CISD1 CP CPEB1 CREB1 CREB3 CXCL2 CYBB CYP4F8 DAZAP1 DDIT4 DDR2 DECR1 DLD DPEP1 DPP4 DUSP1 EGFR EGR1 ELOVL5 EZH2 FABP4 FADS1 FADS2 FTL FZD7 GABARAPL1 GALNT14 GCH1 GCLC GDF15 GJA1 GOT1 HERPUD1 HIC1 HIF1A HILPDA HNF4A HSPA5 IDO1 IFNA2 IL1B IL33 ISCU JUN KDM3B KDM5A KDM6B KIF20A KLF2 LGMN LPIN1 LYRM1 MAP3K11 MAPK1 MAPK8 MAPKAP1 MEF2C MFN2 MICU1 MLLT1 MPC1 MT1G MT3 MTCH1 MYCN NCF2 NDRG1 NEDD4 NEDD4L NFS1 NOX4 NOX5 NR4A1 NT5DC2 NUPR1 OSBPL9 P4HB PAQR3 PARP12 PARP16 PARP8 PCK2 PDK4 PDSS2 PEBP1 PEX3 PGRMC1 PIEZO1 PLIN2 PML PPARG PPP1R13L PRDX6 PRKAA2 PSAT1 PTEN PTPN6 QSOX1 RELA RGS4 RIPK1 RRM2 SAT1 SCP2 SETD1B SIRT1 SIRT3 SIRT6 SLC11A2 SLC16A1 SLC1A4 SLC1A5 SLC2A1 SLC2A8 SLC39A14 SLC3A2 SLC7A11 SMAD7 SNX4 SNX5 STMN1 TFAM TFAP2A TFAP2C TFRC TGFB1 TIMP1 TLR4 TNFAIP3 TP53 TRIB2 TRIM21 TSC22D3 TXN TXNIP ULK1 VCP VDR WWTR1 YTHDC2 ZEB1 ZFP36
